Gene lists read by software from the paper's tables and supplementary files (Rummagene). Names were converted to human gene symbols, whatever the organism studied; row order is not kept.

Genes (7): SPTLC1, CER1, DAND5, UGCG, SMPD3, SPTLC2, SMPD1
Column: 1750-1326-4-54.nxml--Unnamed_0
Caption: cause cytotoxicity and insulin resistance [71,72]; and 3 are increased in brains with neurodegeneration [68,73-7**5**]  Effects of High Fat Diet and NDEA Exposure on Expression of Pro-Ceramide Genes in Temporal LobeCER1CER2CER4CER5UGCGSMPD1SMPD3SPTLC1SPTLC2

Paper: PMC2803782
